Paper: PMC11986093
Gene lists read by software from the paper's tables and supplementary files (Rummagene). Names were converted to human gene symbols, whatever the organism studied; row order is not kept.

Column: 41598_2025_Article_96020.nxml-Table_3-Gene_name
Genes (6): IPMK, NR5A2, SLC1A1, SLC34A2, TINAG, USH1C

Column: 41598_2025_96020_MOESM1_ESM.xlsx-Sheet1-Unnamed_13
Genes (96): ACOT8, ACOX3, ACSS2, ADGRG4, ANK3, ANKMY2, BCHE, BIN2, BUD31, CA7, CALB1, CCL20, CDO1, CHKA, CLU, CNDP2, CNPY2, COBLL1, COQ4, CPO, CUBN, DAD1, DARS2, ENTPD5, FLRT3, FNIP1, FNIP2, GCHFR, GGACT, GM2A, GNL2, IPMK, KLF4, LRRC75A, LSM14B, LSM4, LURAP1, MALRD1, MFSD11, MGAT4A, MGST1, MKRN2, MME, MRPL51, MTG1, NIPAL1, NIPSNAP1, NPNT, NR5A2, OTOP2, PDZD8, PIN4, PLA2G4C, PLCXD1, PPARG, RAC2, RARRES1, RASD1, RASSF3, RASSF6, RELL1, RNF186, RPL30, RPL35, RPL36, RPL37, RPS17, RPS18, RPS21, RPS26, RPS27L, RPS29, SLC34A2, SLC3A1, SLC46A3, SLC51B, SLC5A1, SLC5A12, SLC9A3, SNRPC, SNRPG, SRGN, TAP2, TINAG, TMCC3, TMED3, TMEM135, TMEM269, TMEM62, TOR2A, TRPC1, TTPA, USP12, VASH1, WDR55, YES1

Column: 41598_2025_96020_MOESM2_ESM.xlsx-Sheet1-Unnamed_13
Genes (420): ABCG2, ABCG8, ABHD3, ACE, ACE2, ACLY, ACOT7, ACOX2, ACTG2, ACTL6A, ADGRG4, AFAP1L2, AGAP2, AKAP7, AKR1D1, ANKS4B, ARHGAP24, ARHGAP45, ARHGDIB, ARPC1B, ASL, ASNS, ASPN, ASS1, ATF3, ATIC, ATP8A1, ATP8B1, ATP8B2, B4GALT1, BCKDHA, BET1, BIN2, BIRC5, BOK, BOP1, BTK, BUB1, C1R, C1S, CA7, CAMKK2, CAT, CBFA2T2, CBLIF, CBX5, CCDC107, CCDC134, CCDC69, CCDC90B, CCL19, CCNA2, CCNB2, CCNB3, CCR7, CD40, CDC20, CDCA3, CDCA7, CDCA8, CDK1, CEBPD, CENPS, CHMP4C, CISH, CKAP2L, CKS2, CLDN10, CLEC2D, CLIC2, CNN2, COMMD6, CORO1B, CORO1C, CPSF6, CRACDL, CRYL1, CSK, CST7, CTPS1, CXCR4, CYGB, CYTH4, DACT2, DAD1, DBNDD2, DCK, DCPS, DDX56, DEF6, DNAJA1, DNAJA4, DNMT1, DPP4, DUT, DYNLT1, DYNLT3, ECHS1, EFHD2, EFNA1, EFTUD2, EGLN3, ELAPOR1, ELOVL6, EMG1, ENPP1, ENPP3, EPB41L3, EXOC1, FABP2, FAM107A, FASN, FBXO25, FDFT1, FDPS, FEN1, FMNL1, FN1, FRMPD2, GAA, GADD45B, GCH1, GCHFR, GDA, GDPD4, GGA2, GGACT, GGT5, GIPC2, GK, GLB1L, GLS, GLUL, GM2A, GNAI2, GPD2, GPR18, GPR180, GRAP2, HACD2, HDDC2, HDHD2, HEATR3, HELZ2, HHLA2, HIC1, HINT3, HK1, HMCES, HMGB2, HMGN2, HNRNPA0, HNRNPL, HNRNPUL1, HPGD, HPSE, HSDL2, HSP90AA1, HSPA5, HSPA8, HSPB7, HSPH1, HVCN1, IDNK, IER5, IFI30, IFT46, IGLL1, IKZF1, IKZF3, IL15, IL22RA1, IL2RA, IL2RG, IPMK, IRF8, ISX, ISYNA1, ITGB2, JCHAIN, KCNJ15, KCNJ16, KIAA0040, KLHL6, KNSTRN, KPNA2, KPNB1, LACTB2, LAMP3, LAPTM5, LCAT, LCP1, LDHB, LEAP2, LGALS1, LIMD2, LMF2, LMNB1, LRRC1, LRRC8B, LSP1, LY86, LYRM7, MAD2L1, MADCAM1, MAFF, MAPK6, MAX, MCFD2, MCM2, MCM4, MCM5, MCM6, MCM7, MCOLN2, METTL9, MFSD11, MIMS1, MOV10, MT-ND6, MTHFD2, MVB12B, MYBBP1A, MYO1F, MYO1G, MYRFL, NAA40, NCAPD2, NCAPH, NCF1, NCOR2, NECAP2, NEK3, NFKB2, NFKBIA, NFKBIZ, NLRC3, NMRK2, NOL7, NOS2, NOTCH2, NOX1, NR5A2, NSDHL, NUDT12, NUP160, NUP188, NUP98, NUSAP1, P2RY10, P4HA2, PA2G4, PANK1, PARP10, PBK, PCK1, PCNA, PDGFRB, PDZK1, PGGHG, PKIG, PLB1, PLCG1, PLEK, PLEKHA2, PLEKHO1, PLEKHO2, PLGRKT, PLK1, POLR2H, POM121, POU2AF1, PPARA, PRAM1, PRKAA1, PRKCH, PRR15, PSTPIP1, PTGR2, PTMA, PTPN6, PTPN7, QSOX1, RAB11FIP2, RAB37, RAC2, RACGAP1, RASSF2, RASSF5, RBM14, RBM38, RCSD1, RFC2, RFC4, RFC5, RHOG, RHOH, RILPL2, RIPOR2, RMDN2, RNF141, RNF208, RNF213, RRM1, RRM2, RRP12, RSRP1, RUNX3, S100A11, SACK1H, SASH3, SBF1, SBNO2, SELENOH, SELENON, SELENOP, SEMA3G, SEPTIN6, SEPTIN9, SF3A2, SF3B3, SF3B5, SGSH, SH3BGRL3, SH3BP1, SHKBP1, SHMT2, SIAH2, SIPA1L3, SIRT6, SKAP1, SLC15A1, SLC16A9, SLC1A1, SLC25A24, SLC25A48, SLC29A1, SLC2A2, SLC34A2, SLC39A7, SLC40A1, SLC6A14, SLC7A5, SLC7A6, SMARCA4, SMARCC2, SMC4, SMIM31, SMLR1, SND1, SNRNP200, SNRPB, SNX7, SOCS1, SOCS3, SPATS2L, SPI1, SREBF2, SRGN, SRM, SRSF7, SSRP1, ST6GALNAC4, STAT3, STMN1, STX16, SULT1C4, SUSD2, TACC1, TBC1D12, TCF7, TCOF1, TFRC, THNSL2, THOP1, THYN1, TINAG, TIPE1, TK1, TLN1, TMC5, TMEM223, TMIGD1, TNFRSF18, TNFRSF6B, TNFRSF9, TOP2A, TP53I11, TPX2, TRAF1, TRAF2, TRAF3IP3, TRAK1, TRAK2, TRB, TRIM47, TSKU, TSR1, TUBA1A, TWF2, TWNK, UAP1, UBAP2L, UBE2C, UBE2T, UBR3, UNG, USH1C, UTP4, VAPB, VOPP1, WASF2, WDR76, WFS1, WIPF1, XPO6, ZC3H12A, ZFYVE27, ZNF609, ZNF710

Column: 41598_2025_96020_MOESM3_ESM.xlsx-Sheet1-Unnamed_13
Genes (1109): A1CF, AARS2, ABAT, ABCF1, ABCF2, ABCG2, ABCG5, ABCG8, ABHD3, ABITRAM, ACACA, ACADM, ACBD5, ACE, ACE2, ACLY, ACOT7, ACOT8, ACOX3, ACSBG2, ACSL1, ACSS2, ACTR3B, ACVR2A, ADGRG4, ADGRG6, ADGRG7, AEBP1, AFAP1L2, AFMID, AGAP2, AGPS, AHSA1, AKAP7, AKR1D1, ALDH5A1, ALDOB, ALDOC, ALYREF, ANAPC13, ANAPC16, ANAPC2, ANGEL2, ANKMY2, ANKS4B, ANO10, ANO5, ANXA6, ANXA7, AP1AR, AP2S1, APPL2, ARF3, ARFIP1, ARHGAP10, ARHGAP12, ARHGAP24, ARHGAP45, ARHGDIB, ARHGEF26, ARL4A, ARL5B, ARPC1B, AS3MT, ASAP2, ASL, ASPH, ASPN, ASS1, ATF3, ATG4C, ATIC, ATOSB, ATP11A, ATP1B1, ATP2B1, ATP5F1A, ATP5F1D, ATP5MJ, ATP6V0A2, ATP8A1, ATP8B1, ATP8B2, AVL9, B3GNT2, B3GNT5, B4GALT1, BAMBI, BAP1, BATF3, BCAR3, BCAS2, BCHE, BCLAF3, BDH1, BET1, BHLHE40, BID, BIN2, BIRC5, BMPR1A, BOK, BOP1, BRCC3, BTK, BUD31, C1D, C1QB, C1QC, C1R, C1S, CA4, CA7, CALB1, CALR, CALU, CAST, CAT, CBX5, CCDC107, CCDC125, CCDC126, CCDC137, CCDC15, CCDC69, CCDC86, CCDC90B, CCDC93, CCL19, CCL20, CCM2, CCNA2, CCNB3, CCR7, CCT2, CCT3, CCT7, CD2, CD247, CD40, CD40LG, CD79B, CD96, CD99, CDC14A, CDC20, CDCA3, CDCA7, CDCA8, CDH17, CDHR5, CDK1, CDK12, CEBPD, CENPM, CENPS, CEP20, CEP44, CEP89, CFAP410, CHAC2, CHCHD6, CHIC1, CHKA, CHMP2B, CHMP4C, CIAO1, CKAP2L, CKS2, CLCN3, CLEC3B, CLIC2, CLIC4, CLMN, CLP1, CLPTM1L, CLTB, CLU, CMAS, CMC2, CMTM7, CNN2, CNOT6, CNOT9, CNPY2, COBL, COIL, COMMD6, CORO1B, CORO1C, COXFA4, CPPED1, CRACDL, CRBN, CREB3, CRIP1, CRIP2, CSF1R, CSK, CSRP2, CST7, CSTF2, CTPS1, CTSK, CTTN, CUBN, CXADR, CXCL12, CXCR4, CXCR6, CYGB, CYTH1, CYTH4, DAB1, DAD1, DBNDD2, DBNL, DCAF6, DCBLD1, DCK, DCN, DCPS, DCTN3, DDIT4, DDX54, DDX56, DEF6, DGLUCY, DHX58, DNAJA1, DNASE1L3, DNASE2B, DNMT1, DNTTIP1, DPM2, DPP4, DRAM2, DUSP22, DUT, DYNLT1, DYNLT3, EBAG9, EDC3, EDC4, EEF1D, EFCAB14, EFHD2, EFNA1, EFR3A, EFTUD2, EGLN3, EIF1, EIF2B2, EIF4B, EIF6, ELAPOR1, ELOVL1, ELOVL5, ELOVL6, ELOVL7, ELP3, EMC8, EMG1, EML4, ENAH, ENOPH1, ENPP1, ENPP3, ENTPD5, EPB41L3, EPB41L4B, EPHB3, EPHX2, ERH, ESRRG, ESYT2, ETFDH, ETS1, EVI5, EVI5L, EXOC1, EXOSC1, EZR, F2RL1, FABP1, FABP2, FAM107A, FAM114A1, FAM135A, FAM185A, FAM204A, FAM3B, FAM3C, FARSA, FAS, FASTK, FASTKD4, FAU, FBH1, FBXO25, FBXO30, FBXO8, FEN1, FGD4, FHL3, FLII, FLRT3, FMC1, FMNL1, FMR1, FN1, FNIP1, FNIP2, FRK, FRMD1, FRMD4B, FRMPD2, FSD1L, FSTL1, FTSJ3, FUT8, FYCO1, G3BP1, GAA, GAB1, GADD45B, GADD45G, GALK2, GARS1, GCH1, GCLM, GDA, GDPD1, GDPD2, GDPD4, GFUS, GGA2, GGH, GINS2, GIPC2, GK, GK5, GLB1L, GLOD5, GMDS, GNAI2, GNAS, GNL2, GNPTAB, GOLM1, GOT2, GPCPD1, GPD2, GPN2, GPR160, GPR18, GPR180, GPX3, GRAP2, GRINA, GRK2, GRN, GRSF1, GSN, GTPBP4, GUCY2C, HACD2, HACL1, HAUS1, HDAC11, HDAC3, HDAC7, HDDC2, HEATR3, HHLA2, HIC1, HMCES, HMGB2, HMGN2, HMOX1, HNF4G, HNRNPA0, HNRNPL, HNRNPUL1, HPGD, HPRT1, HPSE, HS1BP3, HSDL1, HSPA2, HSPA5, HSPA8, HSPG2, HVCN1, IFI30, IFI35, IGF2R, IGFBP2, IGLL1, IGSF5, IKZF1, IKZF3, IL10RB, IL13RA1, IL15, IL22RA1, IL2RA, IL2RG, ILF2, IMPA1, IMPDH2, INPP5F, IPMK, IPO7, IPO8, IQGAP2, IRF7, IRF8, ISYNA1, ITCH, ITFG1, ITGB2, ITGB8, ITSN1, JAGN1, KANSL2, KAT2B, KATNB1, KATNBL1, KCNJ15, KCNJ16, KCNK5, KCTD5, KDSR, KIAA0040, KIF16B, KIF21A, KLF11, KLF4, KLHL12, KLHL6, KNSTRN, KPNA2, KRT20, KTN1, L3MBTL2, LACC1, LACTB2, LAMA3, LAMP3, LAMTOR4, LAPTM5, LBH, LCAT, LCP1, LDHB, LEAP2, LGALS1, LGALSL, LGMN, LIMD2, LIPI, LIX1L, LMBRD1, LMF2, LMNB1, LMTK2, LONP2, LONRF1, LPGAT1, LPIN2, LRP12, LRRC1, LRRC58, LRRC66, LRRC75A, LRRC8B, LSM4, LSP1, LZTFL1, MAB21L2, MACO1, MAD2L1, MADCAM1, MAFF, MAGOH, MAL, MALRD1, MALSU1, MAN1A1, MAP3K21, MAP7D2, MAPK6, MARCHF5, MARS1, MAST3, MAT2A, MBNL2, MBOAT1, MCFD2, MCM2, MCM4, MCM5, MCM6, MCM7, MCOLN2, MCUR1, MED24, MEP1B, MFF, MFSD11, MFSD8, MGAT4A, MGAT4B, MGAT4D, MICAL1, MICU2, MIMS1, MKNK2, MME, MMS19, MOB1A, MOB3A, MOV10, MPC1, MPEG1, MPHOSPH6, MRPL12, MRPL17, MRPL21, MRPL33, MRPL45, MRPL50, MRPL51, MRPL54, MRPS18B, MRPS24, MRPS6, MTDH, MTERF4, MTG1, MTHFD2, MTMR6, MTPN, MUC3A, MVB12B, MXI1, MYBBP1A, MYBL2, MYC, MYLK, MYO1E, MYO1F, MYO1G, MYRFL, MZB1, NABP1, NAPG, NARF, NBEAL2, NBN, NBR1, NCAPD2, NCAPH, NCF1, NCOA4, NDFIP2, NDRG1, NDUFAB1, NDUFS8, NDUFV1, NECAP2, NEDD4L, NEK3, NFKB2, NFKBIA, NFKBIE, NFKBIZ, NHP2, NIP7, NIPA1, NIPAL1, NLRC3, NMRK2, NNT, NOB1, NOC2L, NOL12, NOL6, NOL7, NONO, NOP2, NOP56, NOS2, NOTCH2, NOX1, NPC2, NPDC1, NR0B2, NR1D2, NR1H4, NR3C2, NR5A2, NRBF2, NSUN5, NTMT1, NUBP2, NUDT1, NUDT12, NUDT16L1, NUDT21, NUDT4, NUDT9, NUP160, NUP188, NUP62CL, NUP85, NUP93, NUP98, NXF1, NXN, OCIAD1, OGFOD1, OLFML3, OTOP2, OTUD6B, OVCA2, P2RY10, P4HA2, PA2G4, PAFAH1B1, PAICS, PALMD, PALS1, PANK1, PAQR7, PARN, PARP10, PBDC1, PBK, PCK1, PCNA, PDCD10, PDCD5, PDGFRB, PDIA6, PDRG1, PDXK, PDZD8, PDZK1, PEF1, PES1, PEX11B, PFDN5, PGGHG, PGRMC1, PHLPP1, PI4K2B, PIK3R2, PIP4K2A, PITPNA, PKP2, PLA2G4C, PLA2G4F, PLA2G6, PLAC9, PLB1, PLCG1, PLCXD1, PLEK, PLEKHA2, PLEKHO1, PLEKHO2, PLEKHS1, PLGRKT, PLK1, PLOD2, PLPP5, PLSCR1, PLXNB2, PNPLA8, PNPO, POGLUT1, POLD2, POLR1E, POLR2H, POLR2L, POLR3K, POM121, POU2AF1, PPARA, PPARG, PPIB, PPIE, PPP1CA, PPP1R2, PPP6R3, PRAM1, PRELID3A, PRELID3B, PRIM1, PRKAA1, PRKCB, PRKCD, PRKCH, PROS1, PRPF19, PRPF4, PRPF8, PRPS1, PRR15, PRXL2A, PSEN1, PSMB2, PSMC4, PSMD13, PSMD2, PSME3, PSMG4, PSTPIP1, PTCHD3, PTGR2, PTK2B, PTK7, PTMA, PTPN6, PTPN7, PTPRR, PTRH2, PYCR1, PYGB, PYROXD1, QSOX1, RAB11FIP2, RAB20, RAB37, RAB40B, RAB8A, RAB8B, RABEP1, RAC2, RACGAP1, RALGPS1, RAMP2, RAPGEF1, RAPGEF3, RARRES1, RASSF2, RASSF3, RASSF5, RASSF6, RBM11, RBM14, RBM43, RBP5, RBP7, RCAN1, RCAN3, RCSD1, RETREG1, RFC2, RFC4, RFC5, RHOF, RHOG, RHOH, RILPL2, RING1, RIPOR2, RMC1, RMDN2, RNF13, RNF130, RNF141, RNF186, RNF208, RNF213, RNF26, ROMO1, ROS1, RPA1, RPL10A, RPL12, RPL13, RPL17, RPL19, RPL27, RPL29, RPL3, RPL30, RPL32, RPL35A, RPL36, RPL37, RPL39, RPL8, RPLP0, RPLP2, RPS10, RPS11, RPS12, RPS13, RPS14, RPS16, RPS17, RPS19, RPS2, RPS20, RPS21, RPS23, RPS26, RPS27L, RPS28, RPS29, RPS3, RPS5, RPS6, RPS6KA3, RPS6KL1, RPUSD4, RRM2, RRP12, RRP36, RRP8, RRS1, RTN4, S100A11, SACK1H, SAMTOR, SAR1B, SASH3, SAT1, SBF1, SBNO2, SCAMP1, SCG2, SCLY, SCOC, SCP2, SCRN2, SDF4, SDHAF2, SEC31A, SEC61B, SEC61G, SEC63, SECISBP2L, SELENOH, SELENOK, SELENOM, SELENON, SELENOP, SEMA3F, SEPTIN6, SEPTIN9, SERF2, SF3A2, SF3B3, SF3B5, SGCB, SGPP1, SGSH, SH2D4A, SH3BGRL3, SH3BP1, SH3YL1, SHKBP1, SHOC2, SIAH2, SIGMAR1, SIRT6, SKAP1, SLC10A2, SLC13A2, SLC15A1, SLC16A10, SLC16A6, SLC16A9, SLC1A1, SLC25A24, SLC25A43, SLC26A3, SLC29A1, SLC2A2, SLC30A4, SLC34A2, SLC35A3, SLC35F5, SLC39A7, SLC3A1, SLC46A3, SLC5A1, SLC61A1, SLC6A14, SLC7A5, SLC7A6, SLC7A9, SLC9A2, SLC9A3, SMARCA4, SMARCD2, SMIM31, SMLR1, SNAP29, SNAPC1, SND1, SNRK, SNRNP200, SNRNP40, SNRPB, SNRPC, SNRPD1, SNRPE, SNRPG, SNX13, SNX2, SNX24, SNX5, SNX6, SNX7, SOCS1, SOCS3, SOD3, SPART, SPATA13, SPATS2L, SPCS1, SPI1, SPTBN1, SPTLC1, SRA1, SRGN, SRM, SRP68, SRSF7, SSRP1, ST3GAL2, ST3GAL5, ST6GAL1, ST6GALNAC4, STAM2, STAT3, STAT4, STK26, STK3, STMN1, STOML2, STX16, STX2, STXBP3, STXBP5, SUCLG2, SULT1C4, SUN1, SUPT4H1, SUSD2, SYAP1, SYVN1, TACC1, TAGLN, TAP1, TAP2, TAPT1, TBC1D12, TBC1D15, TBC1D22A, TBC1D23, TBK1, TBX3, TCF7, TCOF1, TCP11L2, TDP1, TDRD3, TECPR1, TEF, TESK2, TFCP2, TFRC, THNSL2, THOC5, THOP1, THYN1, TIAM2, TIMM8A, TIMP2, TINAG, TIPE1, TK1, TLCD3A, TLN1, TLR2, TMC5, TMC7, TMCC3, TMED3, TMEM106B, TMEM117, TMEM135, TMEM150A, TMEM242, TMEM254, TMEM41B, TMEM62, TMEM64, TMEM94, TMIGD1, TMPPE, TMTC3, TMTC4, TNFRSF18, TNFRSF21, TNFRSF6B, TNFRSF9, TNPO3, TOM1L1, TOR2A, TOR4A, TPCN2, TPRN, TPST2, TPX2, TRAF1, TRAF2, TRAF3IP3, TRAK1, TRAK2, TRAP1, TRAPPC10, TRB, TRIM2, TRIM47, TRMT10C, TRPC1, TSKU, TSR1, TTC17, TTC31, TTC32, TTC38, TTPA, TUBA1A, TWF1, TWF2, UBA3, UBA52, UBE2C, UBE2T, UBE2W, UBE3C, UBR3, UBXN2A, UBXN4, UCHL1, UCK2, UGT8, UNG, UPP1, USH1C, USP12, USP15, USP47, USP8, UTP3, UTP4, VAPB, VASH1, VAV3, VIM, VOPP1, VPS25, VPS4B, VPS50, VPS72, VRK3, VSIR, VTA1, WASHC2C, WASHC5, WBP11, WDR3, WDR48, WDR55, WDR76, WDR77, WDR82, WDR91, WEE2, WFS1, WIPF1, WLS, WWC1, WWP1, WWTR1, XBP1, XPO6, XPOT, XYLB, YARS1, YES1, ZC3H12A, ZDHHC7, ZFYVE27, ZFYVE9, ZMAT5, ZNF609, ZNF710, ZNHIT3, ZYX
